Paper: PMC10242850
Gene lists read by software from the paper's tables and supplementary files (Rummagene). Names were converted to human gene symbols, whatever the organism studied; row order is not kept.

Column: CAM4-12-11611-s003.xls-Tumor_combined_logfc0_25_marker-Unnamed_6
Caption: The marker genes of cell clusters screened by ‘FindAllMarkers wilcox’ were up‐regulated (Table **S2**)  Table S2  Click here for additional data file
Genes (1575): GIMAP7, MXD1, CSRP2, SLC15A3, MUC13, EPS8L3, GSTO1, CCNB2, LIPH, MCAM, CEBPB, PSTPIP2, RNF144B, LGR4, SRI, PRCP, TPM2, CD81, TGFBI, LYN, CPAP, TCEA3, COL5A3, CD27, CAPG, AEBP1, CTSL, TIMP3, SOBP, FSCN1, SPART, PHACTR1, TPSG1, S100A8, CTSC, CAV1, RUNX1, CTTNBP2, TPP1, ROBO1, PTPRE, CSF1, PLK1, BAIAP2L1, VMO1, SDC1, MFSD1, MUC2, FERMT1, GNA15, VEGFA, TRAP1, S100A9, ELK3, FN1, SEPTIN11, CCL28, TFF3, KLF2, ERO1A, F2RL1, SLC29A1, HNF4A, TUBB2A, CCR7, ALOX5AP, RAB25, PLOD2, CD8A, CKAP4, AXL, BMP2, NFIB, FHL1, TRIB1, CD300E, LRRK2, A4GALT, PARVA, JUP, SCIMP, PHLDA2, MYOF, IRAK3, FGFR4, CXCL16, SERPINB9, BMP2K, MBOAT2, HAPLN3, PCLO, TMEM37, AREG, CDKN2B, GLIPR1, SPRY2, H4C3, TIMP2, IDH1, TNS3, NFKB1, TYMP, IGSF6, ACP5, ARHGAP29, KPNA2, GJB1, H2AC11, CD79B, C3AR1, FABP5, SEC11C, JAML, KITLG, SH2B3, REG1A, GDPD3, EMP2, HCAR3, HMGCS2, RDH10, MPEG1, SIAE, UBE2T, CCDC71L, HERPUD1, CEACAM1, DUSP2, RGS2, MS4A4A, MARCKS, MT1X, JDP2, MYC, TSPAN4, ITGB8, UGCG, FAM3D, CENPW, EDIL3, DHRS11, SLCO2B1, PRUNE2, IL7R, CNKSR3, CRIM1, IRF8, SLC2A3, ITGA7, DUOXA2, NET1, ASS1, GADD45G, FUCA1, SEMA3F, FAM43A, HJURP, PLA2G7, MYBL1, TSPAN6, ASAH1, RFLNB, OSCAR, GPA33, TOMM40, OCIAD2, NTHL1, G0S2, SOCS3, CCND1, IFNGR1, KLRB1, LAMC1, KRTCAP3, CDCP1, ADIRF, EPPK1, CCR6, HSPA1A, CAMK2N1, NAAA, LILRB2, GRK3, CCR10, XBP1, C2CD4B, NR4A3, GEM, MAGED2, ADGRE2, TNFRSF9, TMEM273, TOX2, KRT18, CTSF, AKAP19, RORA, PTTG1, HLA-DMA, PRDX4, PLEK, RASD1, FAM241A, ALOX5, ATF5, KCNK1, SRGAP1, MT1G, RHOC, GAS7, KLK1, P2RX7, DBN1, SDSL, FXYD3, GRN, FAT1, RGS1, IL13RA1, IKZF2, SLC7A5, AGR3, NDRG1, PCNA, CCDC34, AOAH, MYO7B, LCP1, PBK, HKDC1, NCKAP1, CREM, TGM2, CLEC7A, COL16A1, FTL, TNFAIP6, KRT8, KIF4A, PTPRF, BASP1, FOXM1, CRELD2, C1orf54, FA2H, CXCR6, HHLA2, SLC9A2, C6orf132, FYB1, AZGP1, KLF10, EMILIN2, MS4A14, PTAFR, ID3, C5AR1, CXCL13, MGLL, SPARC, GPR15LG, FKBP10, CD3E, TST, MYLK, NXPE1, MYL9, CD9, ANXA4, RGS10, CD2, C1QC, GALNT18, APOBEC3G, AKR1B1, DDAH1, CD276, CORO1A, TIMP1, ETV5, A1CF, ADAM15, CDH1, CXCL3, GIMAP4, LIMA1, SSR4, GPAT3, PLCB4, HLA-DPB1, KLF4, KCTD12, DIAPH3, ATAD5, TUSC3, ID2, SERPINH1, MT1E, ECT2, BCAS2, FAM114A1, ARHGAP10, MAP1A, FAM111B, BNIP3, ATP6AP2, PROX1, PLAU, BCL2A1, PMP22, POF1B, S100P, DLL1, PDLIM1, BCAT1, UBE2E2, LY96, CLDN15, SPTBN1, FKBP9, CXCL9, CLEC4E, NR2F2, ASF1B, HSPA6, SPATS2L, TMCC3, KANK2, IL1B, IGFBP7, PLA2G2A, GPR34, RPS6KA2, ADAMTS4, PIM2, TMEM54, SLC43A2, FCGR2A, OVOL1, TSPAN8, FKBP11, ITGB5, CAMK1, RAP1GAP, HSPA5, CSTB, PDK4, SLC67A1, CLRN3, CENPF, PDLIM4, UBE2C, KRT19, ITGAV, SNORC, FHL2, DUT, SEMA6D, WDFY4, PKM, ASPH, ELAPOR1, IL6ST, SLC5A1, EBP, CES3, BRI3BP, PDLIM7, KLRD1, GCLC, P3H3, RRM1, ZMAT3, DEGS2, POLR1F, RHOF, PTPRM, UCP2, CLNK, EIF4E, SLC20A1, FPR2, DDR1, CD86, CRTAM, EHF, CXCL1, GNB4, EIF4EBP1, TUBB, NUPR1, LAPTM4B, GGT5, HSPH1, AURKA, BMPR2, EAF2, MEI1, SERPINE2, NFIA, SLC7A7, MEIS2, NUSAP1, COL18A1, XRCC2, GALNT7, MAFB, NFE2L3, MDK, ETS2, ITGB4, SH3BP5, SLC1A1, SPDEF, LGALS3, NCOA7, NLRP3, GINS2, LST1, PSAP, ICOS, AP1S2, FGR, QSOX1, HSPG2, SQLE, OSBPL1A, NCAPD2, DTYMK, LILRB1, PPA1, ENC1, PCK1, HES4, CDC20, BLVRA, THBD, USP53, MYH14, SLPI, CKMT1B, RAB34, CES2, RNASE1, PDZK1IP1, CTSB, RHPN2, CCL2, FOXA3, C1QTNF1, CDC42EP5, MS4A7, IL10, FAM167B, EPHX1, POLQ, CYBRD1, CEBPA, SERPINA1, PTPN14, LMCD1, THBS1, MCM3, ZNF385A, ACAT2, PAPSS2, PGRMC1, HIF1A, COL1A1, CCL18, HSPE1, FMOD, UPP1, EDN3, HSPB1, PKP4, SGPL1, FAM177B, LSR, FNIP2, CRIP2, APOL1, AIF1, SQOR, CDA, MPP1, SLC25A10, ATP10B, ABCC3, ANKRD36C, MYB, LILRB3, CTSS, DCTPP1, BHLHE40, SLC12A2, PTGS1, ANXA2, TAGLN, HMGCR, IFI6, SPAG4, TBXAS1, LHFPL2, MCM4, MEF2C, GIMAP6, CLDN4, GOT2, PILRA, FBXO32, HOXA9, ADCY3, FGD2, CCL20, KCNN4, HCFC1R1, IGFBP4, GPNMB, F11R, RGS18, CDKN3, SPOCK2, ABCA1, ADA2, BRCA2, H2AC6, NAMPT, GZF1, ST14, PLS3, SIGLEC10, SMC4, PASK, RHOD, RGCC, CTSZ, FBP1, TFEC, NCKAP1L, TMEM88, LIMS1, POU2AF1, TSC22D1, P2RY13, TMC5, FDPS, CD247, HOPX, GZMA, CGN, LDLR, SAMHD1, LIPA, LPCAT2, SAT1, HHEX, F3, MIS18A, TNFRSF18, PLXND1, MAF, H1-2, ARL5B, LPP, IGF2BP2, CDC50B, NDFIP2, DCBLD2, MXRA7, ELF3, PIK3AP1, SLC6A8, C1QTNF12, C1R, TYMS, DMBT1, CCN1, TBC1D4, IRAG2, HNMT, MYO5A, MSMO1, SNX10, CNN3, CLEC2B, GFPT1, PLEKHO1, CTSH, PPT1, SOAT1, NAV1, S100A10, LTB, BEX3, FCER1G, LIPG, NEXN, CST7, GLA, CD84, SCNN1B, EPB41L2, SLC26A2, TJP3, FRMD6, INSIG1, ZNF165, IRF6, TRPS1, MT2A, CCL4, SLC44A4, B3GALT5, C1QB, TP53INP2, CLSPN, SMPDL3A, USH1C, LDHB, NCF2, LYZ, SULT1B1, MAD2L1, UNC5B, NUDT8, GPX2, SOD3, PPARG, TMEM45B, PTPRG, CDC6, FARP1, RHOQ, SFN, CEACAM7, TGFBR3, NR2F1, ITM2A, TFCP2L1, AKR7A3, HMMR, TUBA1B, MAL, HLA-DMB, CD40, CLEC5A, PLAAT3, LRRC25, CEACAM5, GBP1, NR4A2, NCEH1, TLR2, HLA-DOA, CENPE, TCEAL4, ARFGEF3, LAYN, STXBP6, AGR2, HEPH, ODC1, H2AZ1, CEP55, RHOU, VWA5A, BAG2, SERPINB1, P4HA1, SULT1A1, AOC1, RAB30, CD69, CDX2, KLHDC7B, PCOLCE, CTNNAL1, HSPD1, MCM2, SERPINE1, TIFA, ZBTB10, SMIM22, CD200, ABCB1, PPIC, SLCO2A1, RDX, CAV2, EREG, HIP1, TDP2, LITAF, CCL3, SPINK1, C1QBP, MAOB, PGF, LRRC75A, NCOR2, CD4, RASIP1, TFF1, TTYH3, ADAM8, ICAM1, ITPRID2, ID1, MEP1A, CD3G, PLEKHA4, MSLN, GTSE1, HSD11B2, MYH10, FMNL2, GGH, XCL1, HAVCR2, MMP19, RASSF4, GBP3, ISG20, SLC11A1, H1-4, CXCL10, SLA, SRGN, PALLD, LAMB1, SLAMF8, FBLIM1, TXN, HELLS, TNFSF13B, S100A12, LGALS2, BAG3, ALDH1A1, CD300A, TGFBR2, ESRP1, VASH1, TNFAIP1, SELL, CD24, YAP1, SYNM, HYAL2, ATP8B1, IER3, SASH1, FPR3, PMEPA1, OLFM4, BIRC5, YBX3, LCN2, ENPP2, THEMIS2, CD320, COXFA4L2, TSPAN13, TESC, RARRES1, TEAD1, MKI67, TCEAL9, PODXL, MCM5, ITGA2, ADAM12, GASK1B, EGR2, IFIT1, HEXB, VASN, PDE5A, GPRC5A, CSF2RB, SPINK4, LEF1, ADM, DSG2, MOGAT3, LAT2, LMNB1, GALNT3, SOX9, DKC1, CD52, ECM1, TRAF1, OTUD1, CEBPD, ASRGL1, DHRS9, DUSP6, CCNA2, CENPK, KYNU, ENAH, CCL4L2, PMAIP1, GOLM1, CLEC2D, RASGEF1B, ITGB2, DMKN, PEA15, DOK2, ABHD2, SGCB, TNFRSF17, CX3CL1, YWHAH, CAVIN1, AQP9, EPS8L1, RNF43, FSTL3, SAPCD2, MTMR11, TNFRSF10D, MAOA, SGO2, ACSL4, CXCL2, CENPV, VWA1, BCAS4, EDN1, HOXB7, SPRY4, COXFA4L3, RARRES2, SMAD1, PRF1, GPR18, PPIF, KLF9, IFI27, SEMA3C, AP1B1, TPBG, GGCT, SLC3A1, SPHK1, SULF2, MEIS1, EFNB2, SDC3, TMEM106B, ALDH2, HMGB2, TASL, NPL, PDGFA, FAM13A, S100A14, FRZB, SVIL, XCL2, CYP27A1, RFK, VILL, TMEM158, ANXA5, CPE, DUSP4, TMEM176A, SPNS2, APP, EMP1, ARL14, MAFF, FCN1, PHGR1, FCGRT, PLIN3, VSIG4, CERS6, RNF128, RHOBTB3, EPB41L1, SIGLEC7, TJP1, TENT5C, LAPTM5, ARMCX1, RND3, FERMT3, GPR171, COTL1, MYO10, MCF2L, CMAS, MUC12, TK1, STEAP1, MVD, GBP5, TNS2, IFIT3, VAMP5, SELENOP, MTUS1, MT1H, FTH1, NEURL1B, ANXA3, TINAGL1, P2RY1, KIAA1217, WNT2B, MNDA, NOXO1, CD163, ACTA2, ARRB2, HMGCS1, CLDN3, ZNF703, BCAM, LIMCH1, RASSF6, LMO2, MRC1, AKR1C3, POU2F2, TNFRSF12A, IPO5, ETHE1, HSPA2, MZB1, CFTR, TNFAIP2, ADAM28, SDF2L1, C1QA, HLA-DQB1, ABHD17C, NKG7, SEMA3B, CDKN1C, GPR155, GADD45B, SAMD9, ATAD2, GNS, TSPAN2, WWTR1, FABP1, CCL3L1, SAMSN1, LAIR1, ACVRL1, FRMD4B, DNMT1, LILRA5, ABI3, QPCT, STAB1, MLXIPL, PRR15, GSN, BIRC3, PTP4A3, PLS1, GALNT5, KIF11, GMDS, DMAC1, DAPK1, NUCB2, PHLDA3, TNFAIP3, SCPEP1, FAM3B, S100A4, HLA-DRA, TRABD2A, FXYD1, ICAM4, ZKSCAN1, PSD3, ARL4C, MLPH, P4HA2, DUOX2, PIK3R3, ZEB1, COL4A2, PPFIBP1, CD36, AMN, PLCE1, SMIM24, SEMA6A, PRDM1, CTSK, IMPDH2, PRMT9, IL1A, CSF1R, COL17A1, GATA2, RAB32, CTLA4, HRH2, ZWINT, BNIP5, SGK1, RANBP1, KRT20, CDCA7, PPP1R14D, IRF4, HLA-DPA1, MUC5B, DAB2, MAP4K4, FASN, EGR1, JSRP1, S100A6, FADS1, SCD, PLCD3, RAB23, CCL5, S100A16, NINJ1, GPR157, AHCY, PLIN2, MACC1, RAB20, BIK, DNASE2, F13A1, PTPRB, ANPEP, DHCR24, FDFT1, MGST2, IL1RN, BACE2, PPP1R12B, ALCAM, IL33, HLA-DRB1, NTN4, A2M, TOX3, NABP1, CLEC10A, EBI3, NEURL1, SLC8A1, C21orf58, ECE1, NBL1, SESTD1, STX11, SLC39A5, ITGA4, PLTP, CKS2, LAMB2, ZDBF2, WNK4, FCGBP, S100A13, IL32, GZMH, GATA6, APOE, DYNC2I2, RNF152, PAX5, GOLIM4, EGFL7, SPRED1, KCNE3, SLC6A6, ITM2C, LOXL1, VCAN, NRP1, GK, SERPING1, LAMC2, SHROOM3, FLNA, CREG1, CDHR5, SSTR2, CLTB, MAGEH1, ARRDC4, LGALS1, TKT, PLEK2, DOCK9, CCNB1, CKAP2, REP15, TRIM31, CCRL2, APLP2, ITGA6, SOX4, CSTA, CEACAM6, CKAP5, CD7, CLU, C1orf162, SIPA1L2, LAMB3, TLCD2, ADAM9, RHOB, ELL2, IFITM3, EPSTI1, COLEC12, ATF3, GATA3, XDH, IL1R1, PIGR, MDM2, SEMA6B, RAB26, CD74, PI3, FCRL5, TMEM176B, CDS1, FGL2, HMGA1, TNFRSF4, NEDD4L, NFIC, RASEF, GPR65, CAVIN3, HCK, SOD2, PABPC1, F2R, SLC4A4, LTBP1, RAB31, SMIM3, CTHRC1, ETS1, TSPAN3, MYO1B, DPEP1, PLXNC1, LSP1, PXDN, PHLDB2, JCHAIN, SLC7A8, PLPP1, PADI2, MIER3, PECAM1, NEBL, GPT, DACH1, ACTN1, CD63, PRNP, MARCKSL1, CTSW, HDGFL3, CEP128, ADAP2, DUSP23, RPA3, GALNT12, TYROBP, HPGD, CD68, ROCK2, EPAS1, DOCK4, ITGB1, RBMS1, TSHZ2, HTRA1, LGMN, GNG12, CCND2, CD38, PRKG1, IGFBP6, AQP3, SESN3, TBX3, MAP7, LTBP4, SCNN1A, SMIM14, LTC4S, HS3ST1, VIM, EMP3, ATP5MC1, ANXA1, CDC42EP3, IL2RA, NFKBIA, CYRIA, LDHA, EPB41L3, LDLRAD4, CA12, NXPE4, QKI, CD55, PRR15L, PTMS, LIF, EGLN3, HLA-DQA1, TCN2, RILPL2, DUSP5, LCP2, ARSL, GUCA2A, CPVL, MRTFB, GNAI1, AHCYL2, FZD4, DLC1, TTN, PTGDS, FNBP1L, SCARB2, LURAP1L, GGT6, TFPI, OLR1, PERP, PLBD1, TMPRSS2, MISP, DSC2, LRP1, PLAUR, CD79A, TM4SF1, PAM, BMP4, NCAPG, SECTM1, GZMB, ZBP1, MMP11, SELENBP1, EFNA1, HES6, FLNB, ZNF331, OASL, CENPM, RASAL2, RUBCNL, SWAP70, SPINT1, GZMK, SERPINB6, AOPEP, VCL, ATP1B1, MS4A6A, KIF20B, ACAA2, KLF5, PAICS, DMXL2, ADGRG1, UACA, CSRP1, MATN2, APOC1, NES, DPYSL2, SPON1, ITPR2, INSR, SDCBP2, PLPP2, RAMP1, IRF7, RCN1, HEG1, LTA4H, CRYAB, H1-0, AQP1, MGST3, SMAD9, OGFRL1, TMBIM1, GNE, ZFHX3, P2RY6, FOXQ1, CD14, PLEKHH2, RTKN2, HACD3, BEX4, SOWAHC, SPI1, ACADS, LAG3, TRIM2, CD302, C1orf115, GRB10, NR1H3, KLHL6, NFKBID, TXNDC15, AURKB, CFD, ITGAM, NFAM1, PLAC8, GPR183, MANF, MECOM, GNG7, SLC9A3, SNAI1, SAP30, FCGR2B, MARCO, SYNPO, FOXP3, GM2A, HSP90B1, VIL1, DACT1, PTK6, TCF4, MERTK, NHERF2, COPZ2, TMIGD2, ARMH1, CCDC88A, JCAD, PYGB, SLC40A1, RAPGEF5, DST, AKAP12, SMC2, RRAS, HSD17B12, WFDC2, DAPP1, TNF, PHLDA1, MXI1, PRXL2A, MCM7, CD3D, HMGB3, CYBB, MT1M, PITX1, CREB5, SCIN, CA2, CD83, CEP170, ENG, CKLF, ATP8B4, MFGE8, NRGN, RASSF2, CYP3A5, PTGS2, PRKAR2B, EPHB3, CENPU, SELENOM, FOXC1, HIC1, CCR1, SIRPA, SPINK2, HBEGF, TAMALIN, PXDC1, FANCI, SLAMF7, REL, ITGB7, GNLY, STOM, TNFRSF11A, RNASE6, EXPH5, HES1, PKP2, EPCAM, TNFSF10, PKIB, CFP, DLGAP5, TM4SF5, CCDC68, TNFRSF1B, IFIT2, IDO1, IL3RA, TOP2A, GPC1, TREM1, PON2, NFKBIE, MYBL2, TCIM, PPP1R1B, ANLN, ACSL1, GLIPR2, ITGAX, HMGB1, EPS8, CLIC2, DSTN, DNAJC12, ABHD11, E2F8, RNF130, TUBA1A, ARHGAP11A, SLC2A1, PCSK9, TP53I3, TMPRSS4, LILRB4, HOXD8, TAGAP, PRDX5, LAMA5, EPHA2, NRARP, MMP1, EHD4, H2AC12, KIF14, CD109, GDF15, LAMA3, GMNN, CXCL8, CCN2, CDH17, BCAS1, S100A11, PDE9A, SERINC2, CADPS, IL2RB, IL4I1, RNF186, KANK3, CDHR2, TGFB1I1, FLT1, TP53INP1, TMEM97, PRSS3, IFT172, TET2, LAP3, LMO7, PKDCC, IL18, UGDH, CDT1, ST6GALNAC1, DSP, CDCA8, GPR160, CLDN23, SPON2, IFNG, SH3BGRL2, CD93, RGS3, CDX1, SORBS2, MAL2, CLEC11A, TNIP3, EVA1B, NOSTRIN, RIPK2, EGR3, SDC4, MET, GSTM3, TRIM29, TPM1, MATK, SPRY1, H2BC9, ITGA1, PRSS8, FCGR3A, RAB13, IGFBP2, PKP3, CREB3L1, OAF, ASPM, RIN2, HMOX1, GAA, GUCY2C, OSM, TSPAN1, WARS1, FPR1, CDK1, XAF1, DERL3, EPHB2, RGS16, SLC31A2, COL27A1, PLXDC2, SATB2, ITGA5, CKB, PARM1, GBP4, IKBIP, PCCA, CYB5D1, RBPMS, TIGIT, IFI44L, TPX2, LY86, HK2, PDK1, ABL2, GLUL, TSPAN7, CD1D, MUC3A, HEPACAM2, LAX1, PTCH1, LGALS4, PROS1
